Paper: PMC11489346
Gene lists read by software from the paper's tables and supplementary files (Rummagene). Names were converted to human gene symbols, whatever the organism studied; row order is not kept.

Column: main.nxml-Table_2-F_code; main.nxml-Table_3-F_Code
Genes (10): ATP5PF, F12, F11, F9, F3, F8, F5, F7, F10, F2
